Paper: PMC6739105 (part 13 of 20)
Gene lists read by software from the paper's tables and supplementary files (Rummagene). Names were converted to human gene symbols, whatever the organism studied; row order is not kept.

Column: aau4139_Table_S6.xlsx-Day14-Unnamed_19
Caption: Table S6
Genes (35): ADCY1, ADCY8, APC, AR, BDKRB2, BRAF, BRCA2, CBLB, CDKN1B, CTBP2, DCC, E2F1, EDNRB, FGF19, FGFR2, FZD10, FZD3, GLI3, GNG2, GSK3B, HHIP, KIT, LAMA2, MAPK10, MAPK8, PIK3R3, PLCB4, PTCH1, RUNX1T1, SKP2, SMAD4, TCF7L2, TGFBR1, TPR, ZBTB16

Column: aau4139_Table_S6.xlsx-Day14-Pathway_TNF_signaling_pathway
Caption: Table S6
Genes (37): AKT1, ATF4, BCL3, CASP3, CASP8, CCL2, CEBPB, CFLAR, CREB3L1, CREB5, CSF1, CX3CL1, CXCL3, EDN1, FAS, FOS, ICAM1, JAG1, JUN, JUNB, LIF, MAP2K1, MAP3K14, MAPK3, MMP14, MMP9, NFKB1, NFKBIA, PGAM5, PIK3CB, PIK3CD, RELA, RPS6KA4, SOCS3, TNFAIP3, TNFRSF1A, TRAF1

Column: aau4139_Table_S6.xlsx-Day14-Unnamed_22
Caption: Table S6
Genes (5): CREB1, MAP2K6, MAPK10, MAPK8, PIK3R3

Column: aau4139_Table_S6.xlsx-Day14-Pathway_HTLV-I_infection
Caption: Table S6
Genes (53): AKT1, ATF3, ATF4, BAX, CALR, CCND3, CDKN1A, CDKN2A, CDKN2B, CREM, CRTC2, DVL1, EGR1, ETS1, FOS, FOSL1, FZD5, FZD8, HLA-B, HLA-C, HLA-E, HRAS, ICAM1, IL1R1, JUN, MAP3K14, MSX2, MYC, NFATC2, NFKB1, NFKB2, NFKBIA, PDGFB, PDGFRB, PIK3CB, PIK3CD, POLD4, RELA, RELB, RRAS, RRAS2, SLC2A1, SRF, TGFB1, TGFB2, TGFB3, TGFBR2, TLN1, TNFRSF1A, TSPO, VDAC1, WNT9A, ZFP36

Column: aau4139_Table_S6.xlsx-Day14-Unnamed_25
Caption: Table S6
Genes (25): ADCY1, ADCY8, APC, ATM, BUB3, CCNB2, CDKN2C, CREB1, E2F1, ELK4, FZD10, FZD3, GSK3B, MAD2L1, MAPK8, NFYB, NRP1, PIK3R3, POLD3, POLE, SMAD4, TGFBR1, TNFRSF13C, TRRAP, XPO1

Column: aau4139_Table_S6.xlsx-Day14-Pathway_Protein_processing_in_endoplasmic_reticulum
Caption: Table S6
Genes (51): ATF4, BAK1, BAX, BCAP31, CALR, CAPN1, CAPN2, CKAP4, DAD1, DDOST, DNAJB1, DNAJB11, DNAJB2, DNAJC3, EDEM1, EDEM2, EIF2AK4, ERO1A, GANAB, HSP90B1, HSPA5, HSPA8, HYOU1, LMAN2, MAN1A1, MAN1B1, MOGS, NFE2L2, NPLOC4, P4HB, PDIA3, PDIA4, PDIA6, PREB, RAD23A, RPN1, RRBP1, SEC13, SEC24C, SEC24D, SEC61A1, SEC61B, SEC61G, SELENOS, SIL1, SSR3, STUB1, TXNDC5, UBE2J2, VCP, WFS1

Column: aau4139_Table_S6.xlsx-Day14-Pathway_MAPK_signaling_pathway
Caption: Table S6
Genes (56): AKT1, ATF4, BDNF, CACNG8, CASP3, CRK, DUSP3, DUSP4, DUSP5, DUSP6, EGF, EGFR, FAS, FGF12, FGF2, FGFR1, FLNA, FLNB, FLNC, FOS, GADD45A, GADD45B, GNG12, HRAS, HSPA8, HSPB1, IL1A, IL1R1, JUN, JUND, MAP2K1, MAP2K2, MAP3K11, MAP3K14, MAP3K6, MAPK3, MAPKAPK3, MYC, NFKB1, NFKB2, PDGFB, PDGFRB, PRKCA, RAC3, RELA, RELB, RPS6KA1, RPS6KA4, RRAS, RRAS2, SRF, TGFB1, TGFB2, TGFB3, TGFBR2, TNFRSF1A

Column: aau4139_Table_S6.xlsx-Day14-Unnamed_31
Caption: Table S6
Genes (19): BRAF, CACNA1A, CACNA1B, CACNA2D1, CACNG4, ELK4, FGF19, FGFR2, MAP2K6, MAP3K2, MAPK10, MAPK8, NF1, NTRK2, PAK2, RPS6KA6, STMN1, TAOK1, TGFBR1

Column: aau4139_Table_S6.xlsx-Day14-Pathway_Axon_guidance
Caption: Table S6
Genes (26): ABLIM1, CAMK2D, CFL1, EFNB2, ENAH, EPHA2, EPHB4, HRAS, ITGB1, L1CAM, MAPK3, NFATC2, NGEF, NTN1, PIK3CB, PIK3CD, PLXNB2, PRKCA, RAC3, RGS3, RRAS, SEMA3A, SEMA3C, SEMA4F, SSH1, UNC5C

Column: aau4139_Table_S6.xlsx-Day14-Unnamed_34
Caption: Table S6
Genes (30): BOC, DCC, DPYSL2, EPHA3, EPHA4, EPHA5, EPHA7, EPHB1, EPHB2, FZD3, GDF7, GSK3B, LRRC4, NRP1, PAK2, PAK3, PIK3R3, PLXNA2, PLXNC1, PTCH1, ROBO1, ROBO2, ROBO3, SEMA3D, SEMA5A, SEMA6A, SEMA6D, SLIT1, SRGAP3, SSH2

Column: aau4139_Table_S6.xlsx-Day14-Pathway_Apoptosis
Caption: Table S6
Genes (40): ACTB, ACTG1, AKT1, ATF4, BAK1, BAX, BBC3, CAPN1, CAPN2, CASP3, CASP8, CFLAR, CTSB, CTSC, CTSD, CTSH, FAS, FOS, GADD45A, GADD45B, HRAS, ITPR2, JUN, LMNA, MAP2K1, MAP2K2, MAP3K14, MAPK3, NFKB1, NFKBIA, PIDD1, PIK3CB, PIK3CD, PMAIP1, RELA, TNFRSF10B, TNFRSF10D, TNFRSF1A, TRAF1, TUBA1C

Column: aau4139_Table_S6.xlsx-Day14-Unnamed_37
Caption: Table S6
Genes (7): ATM, CASP2, LMNB1, MAPK10, MAPK8, PIK3R3, PTPN13

Column: aau4139_Table_S6.xlsx-Day14-Pathway_Chronic_myeloid_leukemia
Caption: Table S6
Genes (21): AKT1, CDKN1A, CDKN2A, CRK, HRAS, MAP2K1, MAP2K2, MAPK3, MDM2, MYC, NFKB1, NFKBIA, PIK3CB, PIK3CD, RELA, RUNX1, SHC1, TGFB1, TGFB2, TGFB3, TGFBR2

Column: aau4139_Table_S6.xlsx-Day14-Unnamed_40
Caption: Table S6
Genes (8): BRAF, CBLB, CDKN1B, CTBP2, E2F1, PIK3R3, SMAD4, TGFBR1

Column: aau4139_Table_S6.xlsx-Day14-Pathway_Prostate_cancer
Caption: Table S6
Genes (24): AKT1, ATF4, CDKN1A, CREB3L1, CREB5, EGF, EGFR, ERBB2, FGFR1, FOXO1, GSTP1, HRAS, HSP90B1, MAP2K1, MAP2K2, MAPK3, MDM2, NFKB1, NFKBIA, PDGFB, PDGFRB, PIK3CB, PIK3CD, RELA

Column: aau4139_Table_S6.xlsx-Day14-Unnamed_43
Caption: Table S6
Genes (9): AR, BRAF, CDKN1B, CREB1, E2F1, FGFR2, GSK3B, PIK3R3, TCF7L2

Column: aau4139_Table_S6.xlsx-Day14-Pathway_FoxO_signaling_pathway
Caption: Table S6
Genes (30): AKT1, CDKN1A, CDKN2B, EGF, EGFR, FOXO1, G6PC3, GABARAPL1, GADD45A, GADD45B, HRAS, IRS1, IRS2, MAP2K1, MAP2K2, MAPK3, MDM2, PCK2, PIK3CB, PIK3CD, PLK2, PRKAG2, PRMT1, SETD7, SGK1, STAT3, TGFB1, TGFB2, TGFB3, TGFBR2

Column: aau4139_Table_S6.xlsx-Day14-Unnamed_46
Caption: Table S6
Genes (14): ATM, BRAF, CCNB2, CCNG2, CDKN1B, GRM1, MAPK10, MAPK8, PIK3R3, S1PR1, SIRT1, SKP2, SMAD4, TGFBR1

Column: aau4139_Table_S6.xlsx-Day14-Pathway_Bladder_cancer
Caption: Table S6
Genes (17): CDKN1A, CDKN2A, CXCL8, DAPK3, EGF, EGFR, ERBB2, HBEGF, HRAS, MAP2K1, MAP2K2, MAPK3, MDM2, MMP2, MMP9, MYC, THBS1

Column: aau4139_Table_S6.xlsx-Day14-Pathway_Colorectal_cancer
Caption: Table S6
Genes (15): AKT1, BAX, CASP3, FOS, JUN, MAP2K1, MAPK3, MYC, PIK3CB, PIK3CD, RAC3, TGFB1, TGFB2, TGFB3, TGFBR2

Column: aau4139_Table_S6.xlsx-Day14-Unnamed_52
Caption: Table S6
Genes (10): APC, BRAF, DCC, GSK3B, MAPK10, MAPK8, PIK3R3, SMAD4, TCF7L2, TGFBR1

Column: aau4139_Table_S6.xlsx-Day14-Pathway_Pancreatic_cancer
Caption: Table S6
Genes (17): AKT1, CDKN2A, EGF, EGFR, ERBB2, MAP2K1, MAPK3, NFKB1, PIK3CB, PIK3CD, RAC3, RELA, STAT3, TGFB1, TGFB2, TGFB3, TGFBR2

Column: aau4139_Table_S6.xlsx-Day14-Unnamed_55
Caption: Table S6
Genes (9): ARHGEF6, BRAF, BRCA2, E2F1, MAPK10, MAPK8, PIK3R3, SMAD4, TGFBR1

Column: aau4139_Table_S6.xlsx-Day14-Pathway_Hepatitis_B
Caption: Table S6
Genes (38): AKT1, ATF4, BAX, CASP3, CASP8, CDKN1A, CREB3L1, CREB5, CXCL8, FAS, FOS, HRAS, HSPG2, IFIH1, IKBKE, IRF3, IRF7, JUN, MAP2K1, MAP2K2, MAPK3, MMP9, MYC, NFATC2, NFKB1, NFKBIA, PIK3CB, PIK3CD, PRKCA, RELA, STAT3, STAT6, TGFB1, TGFB2, TGFB3, TLR3, TLR4, YWHAZ

Column: aau4139_Table_S6.xlsx-Day14-Unnamed_58
Caption: Table S6
Genes (8): CDKN1B, CREB1, E2F1, MAPK10, MAPK8, PIK3R3, SMAD4, TGFBR1

Column: aau4139_Table_S6.xlsx-Day14-Pathway_Insulin_resistance
Caption: Table S6
Genes (29): AKT1, CPT1A, CREB3L1, CREB5, CRTC2, FOXO1, G6PC3, IRS1, IRS2, NFKB1, NFKBIA, NR1H2, PCK2, PIK3CB, PIK3CD, PPP1CA, PRKAG2, PRKCD, PTPA, PYGB, PYGL, RELA, RPS6KA1, SLC27A1, SLC2A1, SOCS3, STAT3, TNFRSF1A, TRIB3

Column: aau4139_Table_S6.xlsx-Day14-Unnamed_61
Caption: Table S6
Genes (8): CREB1, GSK3B, MAPK10, MAPK8, OGA, OGT, PIK3R3, RPS6KA6

Column: aau4139_Table_S6.xlsx-Day14-Pathway_Central_carbon_metabolism_in_cancer
Caption: Table S6
Genes (22): AKT1, EGFR, ERBB2, FGFR1, G6PD, HK1, HRAS, MAP2K1, MAP2K2, MAPK3, MYC, NTRK3, PDGFRB, PFKP, PGAM1, PIK3CB, PIK3CD, PKM, SLC1A5, SLC2A1, SLC7A5, TIGAR

Column: aau4139_Table_S6.xlsx-Day14-Pathway_PI3K-Akt_signaling_pathway
Caption: Table S6
Genes (76): AKT1, ATF4, CCND3, CDC37, CDKN1A, COL1A1, COL1A2, COL2A1, COL4A1, COL4A2, COL6A2, COL6A3, CREB3L1, CREB5, CRTC2, CSF1, EGF, EGFR, EIF4EBP1, EPHA2, FGF12, FGF2, FGFR1, G6PC3, GNB2, GNG11, GNG12, HRAS, HSP90B1, IL4R, IL6R, IRS1, ITGA1, ITGA3, ITGA4, ITGA5, ITGA7, ITGAV, ITGB1, ITGB3, ITGB4, ITGB5, ITGB8, KDR, KITLG, LAMA5, LAMB1, LAMB2, LAMC1, LPAR1, MAP2K1, MAP2K2, MAPK3, MDM2, MLST8, MYC, NFKB1, OSMR, PCK2, PDGFB, PDGFRB, PIK3CB, PIK3CD, PKN1, PPP2CB, PRKCA, RELA, SGK1, SPP1, THBS1, THBS2, TLR4, TNC, TNN, VEGFB, YWHAZ

Column: aau4139_Table_S6.xlsx-Day14-Unnamed_67
Caption: Table S6
Genes (13): BRCA1, CDKN1B, COL9A1, CREB1, FGF19, FGFR2, GNG2, GSK3B, KIT, LAMA2, NGFR, PIK3R3, RELN

Column: aau4139_Table_S6.xlsx-Day14-Pathway_Hypertrophic_cardiomyopathy_HCM
Caption: Table S6
Genes (23): ACTB, ACTG1, CACNG8, ITGA1, ITGA3, ITGA4, ITGA5, ITGA7, ITGAV, ITGB1, ITGB3, ITGB4, ITGB5, ITGB8, LMNA, PRKAG2, TGFB1, TGFB2, TGFB3, TPM1, TPM2, TPM3, TPM4

Column: aau4139_Table_S6.xlsx-Day14-Unnamed_70
Caption: Table S6
Genes (7): CACNA2D1, CACNG4, DMD, LAMA2, MYH7, SLC8A1, TTN

Column: aau4139_Table_S6.xlsx-Day14-Pathway_Dilated_cardiomyopathy
Caption: Table S6
Genes (22): ACTB, ACTG1, CACNG8, ITGA1, ITGA3, ITGA4, ITGA5, ITGA7, ITGAV, ITGB1, ITGB3, ITGB4, ITGB5, ITGB8, LMNA, TGFB1, TGFB2, TGFB3, TPM1, TPM2, TPM3, TPM4

Column: aau4139_Table_S6.xlsx-Day14-Unnamed_73
Caption: Table S6
Genes (9): ADCY1, ADCY8, CACNA2D1, CACNG4, DMD, LAMA2, MYH7, SLC8A1, TTN

Column: aau4139_Table_S10.xlsx-Sheet1-Forrest_et_al
Caption: Table S10
Genes (41): ARHGAP21, ARHGEF17, ATXN1, CALCRL, CDH8, CHRM3, CPNE2, CRY1, DISC1, FHL2, GAB1, GNB1, KBTBD2, KLHL36, LIMCH1, MAP2K1, MGAT4A, MYCN, NPAS3, NT5E, PDE10A, PDE3A, PDE4D, PRICKLE2, RBPJ, RORA, RUNX1T1, SHF, SLC7A5, SNAI2, SNPH, SRSF6, TMEM108, TMEM119, TMEM204, TMEM63C, TRIB2, TRIM2, TSPAN9, ZBTB38, ZNF608

Column: aau4139_Table_S10.xlsx-Sheet1-ATAC-seq_Glut_N
Caption: Table S10
Genes (29): ARL5B, BBX, CALCRL, CDH8, CHRM3, ERBB4, FHL2, GAB1, GRIK1, KBTBD2, MAP2K1, MGAT4A, NLGN1, NPAS3, PDE4D, RBPJ, RORA, RUNX1T1, RYK, SAMTOR, SHF, SLC38A4, SNAI2, SNPH, TMEM108, TSPAN9, ZBTB14, ZBTB38, ZNF608

Column: aau4139_Table_S10.xlsx-Sheet1-Xia_et_al
Caption: Table S10
Genes (37): ATP10A, CACNA1A, CALCRL, CAND2, CDH8, CEP104, CHRM3, COL27A1, CPNE2, DISC1, FGFRL1, FHL2, GNB1, IBA57, KBTBD2, MAP2K1, NLGN1, NPAS3, NUCB1, PDE3A, PDE4D, PLEKHG4B, PODXL2, RBPJ, RGL1, RORA, RUNX1T1, SHF, SLC7A5, SNPH, TMEM108, TMEM119, TMEM204, TRIB2, TSPAN9, ZBTB38, ZNF775

Column: aau4139_Table_S4.xlsx-Sheet1-Gene
Caption: Table S4
Genes (1827): AATF, ABL1, ADAMTS17, ADAR, ADGRA1, ADNP, ADNP2, AEBP1, AEBP2, AFDN, AFF1, AFF2, AFF3, AFF4, AHCTF1, AHDC1, AHR, AHRR, AIP, AIRE, AKAP8, AKAP8L, AKNA, ALX1, ALX3, ALX4, ANAPC2, ANKRD1, ANKZF1, APBB1, APC, APEX1, APTX, AR, ARHGAP35, ARID1A, ARID1B, ARID2, ARID3A, ARID3B, ARID4A, ARID4B, ARID5A, ARID5B, ARNT, ARNT2, ASCL2, ASCL4, ASH1L, ASH2L, ASXL1, ATF1, ATF2, ATF3, ATF4, ATF5, ATF6, ATF6B, ATF7, ATM, ATMIN, ATOH8, ATRX, ATXN7, BACC1, BACH1, BACH2, BARD1, BARX1, BARX2, BATF2, BATF3, BAZ2A, BAZ2B, BBX, BCL11A, BCL11B, BCL3, BCL6, BCL6B, BCLAF1, BDP1, BHLHE22, BHLHE40, BHLHE41, BIN1, BMAL1, BMAL2, BMP2, BNC1, BNC2, BOLA1, BOLA3, BPNT1, BPTF, BRCA1, BRD7, BRD9, BRIP1, BRPF1, BTAF1, BTF3, BTG2, CAMTA1, CAMTA2, CARHSP1, CASP8AP2, CASZ1, CBFA2T3, CBFB, CBLL1, CBX2, CBX6, CBX7, CBX8, CCDC71, CD36, CDC5L, CDCA7L, CDX2, CEBPA, CEBPB, CEBPD, CEBPG, CEBPZ, CENPB, CENPT, CERS6, CHAMP1, CHD1, CHD2, CHD4, CHD6, CHD7, CHD8, CHD9, CHRAC1, CIC, CIITA, CITED2, CIZ1, CLOCK, CNBP, CNOT4, CNOT7, CNOT8, COP1, COPS2, COPS3, COPS4, COPS5, CPSF4, CRABP2, CRAMP1, CREB1, CREB3, CREB3L1, CREB3L2, CREB3L4, CREB5, CREBBP, CREBL2, CREBZF, CREM, CRTC1, CRX, CSDC2, CSDE1, CSRNP1, CSRNP2, CSRNP3, CTBP1, CTCF, CTCFL, CTNNB1, CTNNBIP1, CUL1, CUL2, CUL3, CUL4A, CUL4B, CUL5, CUX1, CUX2, CXXC1, DBP, DDB2, DDIT3, DEAF1, DEK, DEPDC1, DEPDC1B, DEPDC4, DEPDC5, DEPDC7, DHX34, DHX57, DISP3, DLX1, DLX2, DLX4, DMAP1, DMC1, DMRT2, DMRTA2, DMTF1, DNAAF9, DNAJC1, DNAJC2, DNAJC21, DNMT1, DNMT3A, DNMT3B, DOT1L, DPF1, DPF2, DPF3, DR1, DRAP1, DSP, DUS3L, DUSP12, DVL1, DVL2, DVL3, DZIP1, DZIP1L, E2F1, E2F2, E2F3, E2F4, E2F5, E2F6, E2F7, E2F8, E4F1, EAPP, EBF1, EBF2, EBF3, EBF4, ECD, EDF1, EEA1, EGR1, EGR2, EGR3, EHMT2, EIF2AK2, EIF3K, ELF1, ELF2, ELF4, ELK1, ELK3, ELK4, ELL, EMX1, EMX2, EN1, EN2, ENO1, EOMES, EP300, EP400, EPAS1, ERCC2, ERCC3, ERF, ERG, ESR1, ESR2, ESRRA, ESRRG, ETS1, ETS2, ETV1, ETV2, ETV3, ETV4, ETV5, ETV6, ETV7, EVX2, EWSR1, EXOC2, EZH1, EZH2, FAM171B, FARSA, FARSB, FBN1, FGD1, FHL2, FIZ1, FLI1, FMNL2, FOS, FOSB, FOSL1, FOSL2, FOXA1, FOXA2, FOXB1, FOXC1, FOXC2, FOXD1, FOXD2, FOXD3, FOXD4L5, FOXE1, FOXE3, FOXF1, FOXF2, FOXG1, FOXH1, FOXI2, FOXI3, FOXJ1, FOXJ2, FOXJ3, FOXK1, FOXK2, FOXL1, FOXL2, FOXM1, FOXN2, FOXN3, FOXO1, FOXO3, FOXO4, FOXO6, FOXP1, FOXP2, FOXP4, FOXQ1, FOXS1, FUBP1, FUBP3, FUS, GABPA, GABPB1, GABPB2, GATA2, GATA3, GATA4, GATA5, GATA6, GATAD1, GATAD2A, GATAD2B, GBX2, GCFC2, GFI1, GLI1, GLI2, GLI3, GLI4, GLIS1, GLIS2, GLIS3, GMEB1, GMEB2, GON4L, GPATCH8, GPR155, GPRASP3, GRHL1, GRHL2, GRM6, GSC, GTF2B, GTF2E2, GTF2F1, GTF2F2, GTF2H2, GTF2I, GTF2IRD2, GTF2IRD2B, GTF3A, GZF1, H1-0, H1-1, H1-10, H1-2, H1-3, H1-4, H1-5, HAND2, HAX1, HBP1, HCFC1, HDAC1, HDAC10, HDAC11, HDAC2, HDAC3, HDAC4, HDAC5, HDAC7, HDAC9, HDGF, HDX, HELZ, HES1, HES2, HES4, HES5, HES6, HES7, HESX1, HEXIM1, HEY1, HEY2, HEYL, HHEX, HIC1, HIC2, HIF1A, HIF3A, HINFP, HIPK2, HIRA, HIVEP1, HIVEP2, HIVEP3, HLF, HLTF, HLX, HMBOX1, HMG20A, HMG20B, HMGA1, HMGA2, HMGB1, HMGB2, HMGB3, HMGN1, HMGN3, HMGXB3, HMGXB4, HMX1, HNF1A, HNF4A, HNF4G, HNRNPD, HOMEZ, HOPX, HOXA10, HOXA13, HOXA2, HOXA3, HOXA9, HOXB2, HOXB3, HOXC12, HOXD13, HP1BP3, HR, HSF1, HSF2, HSF4, HSF5, HTATIP2, ID1, ID2, ID3, ID4, IFI16, IKBKB, IKZF1, IKZF2, IKZF3, IKZF4, IKZF5, ILF2, ILF3, INF2, ING1, ING2, ING4, INSM1, INSM2, IQCN, IRF1, IRF2, IRF3, IRF4, IRF5, IRF6, IRF7, IRF8, IRF9, IRX1, IRX2, IRX3, IRX4, IRX5, ISL2, JARID2, JAZF1, JDP2, JRKL, JUN, JUNB, JUND, KAT2B, KAT5, KAT6A, KAT6B, KAT7, KAT8, KCMF1, KCNIP3, KDM2A, KDM4B, KDM4C, KDM5A, KDM5B, KDM5C, KDM5D, KHDRBS1, KHSRP, KIAA1549, KIN, KLF10, KLF11, KLF12, KLF13, KLF14, KLF15, KLF16, KLF17, KLF2, KLF3, KLF4, KLF5, KLF6, KLF7, KLF8, KLF9, KNTC1, KRABD5, L3MBTL1, L3MBTL2, L3MBTL3, L3MBTL4, LARP1, LARP4, LARP6, LARP7, LBX1, LBX2, LCOR, LCORL, LDB1, LEF1, LENG9, LGR4, LHX1, LHX2, LHX4, LHX5, LHX9, LIMD1, LIN28A, LIN28B, LMO2, LMO3, LMO4, LMX1B, LRRFIP1, LRRFIP2, LYAR, LYL1, MACF1, MAF, MAF1, MAFA, MAFB, MAFF, MAFG, MAFK, MAML1, MATR3, MAX, MAZ, MBD1, MBD2, MBD3, MBD4, MBD5, MBD6, MBNL1, MBNL2, MBNL3, MCM2, MCM4, MCM6, MDM4, MECOM, MECP2, MED1, MED15, MED23, MEF2A, MEF2C, MEF2D, MEIS1, MEIS2, MEIS3, MEN1, MEOX1, MEOX2, MESP1, MESP2, MET, MGA, MGMT, MIER1, MIER2, MIER3, MINK1, MIS18BP1, MITF, MKRN1, MKRN2, MKRN3, MKX, MLLT1, MLLT10, MLLT11, MLLT3, MLLT6, MLX, MLXIP, MLXIPL, MNT, MNX1, MRPL28, MRRF, MRTFA, MSC, MST1R, MSX1, MSX2, MTA1, MTA2, MTA3, MTF1, MTF2, MXD1, MXD3, MXD4, MXI1, MYB, MYBBP1A, MYBL1, MYBL2, MYC, MYNN, MYOCD, MYOD1, MYSM1, MYT1L, MZF1, NAB1, NAB2, NCOA1, NCOA2, NCOA3, NCOA4, NCOA5, NCOA6, NCOA7, NCOR1, NCOR2, NELFB, NELFCD, NEUROD2, NEUROD4, NF1, NFAT5, NFATC1, NFATC2, NFATC3, NFATC4, NFE2, NFE2L1, NFE2L2, NFE2L3, NFIA, NFIB, NFIC, NFIL3, NFIX, NFKB1, NFKB2, NFKBIA, NFKBIB, NFKBID, NFKBIE, NFKBIL1, NFKBIZ, NFRKB, NFX1, NFXL1, NFYA, NFYB, NFYC, NHLH2, NKRF, NKX2-4, NKX2-8, NKX3-1, NKX3-2, NKX6-1, NKX6-2, NOC3L, NOC4L, NONO, NOTCH3, NOTO, NPAS1, NPAS2, NPAS3, NPAS4, NPM1, NR0B1, NR1D1, NR1D2, NR1H2, NR1H3, NR1I3, NR2C1, NR2C2, NR2E3, NR2F1, NR2F2, NR2F6, NR3C1, NR3C2, NR4A1, NR4A2, NR4A3, NR5A2, NRF1, NRIP1, NRK, NRL, NSD1, NSD2, NUFIP1, NUP42, NUPR1, OLIG1, OLIG2, ONECUT1, ONECUT2, ONECUT3, OSR1, OSR2, OTP, OTX1, OTX2, PA2G4, PARP1, PARP12, PATZ1, PAWR, PAX1, PAX2, PAX3, PAX5, PAX6, PAX7, PAX8, PAX9, PBRM1, PBX1, PBX2, PBX3, PBX4, PCBP1, PCBP2, PCBP3, PCBP4, PCGF2, PCGF6, PCSK6, PDCD11, PDS5B, PEG3, PER1, PER2, PGR, PHB1, PHB2, PHF10, PHF20, PHF21A, PHF5A, PHOX2B, PHTF1, PHTF2, PIAS1, PIAS2, PIAS3, PIAS4, PIR, PITX1, PITX2, PKHD1, PKHD1L1, PKNOX1, PKNOX2, PLAG1, PLAGL1, PLAGL2, PLEK2, PLEKHA4, PLXNA1, PLXNA2, PLXNA3, PLXNA4, PLXNB1, PLXNB2, PLXNB3, PLXNC1, PLXND1, PML, PMS1, POGK, POGZ, POLE3, POLE4, POLR1A, POLR1H, POLR2L, POU2AF1, POU2F1, POU2F2, POU2F3, POU3F1, POU3F2, POU3F3, POU4F1, POU4F2, POU5F1, POU5F1B, POU5F2, POU6F1, POU6F2, PPARA, PPARD, PPARG, PPARGC1A, PPP1R10, PPP1R13L, PRDM1, PRDM10, PRDM11, PRDM13, PRDM15, PRDM16, PRDM2, PRDM4, PRDM5, PRDM8, PREB, PRMT3, PROX1, PROX2, PRR12, PRR3, PRRX1, PRRX2, PSMD11, PSMD12, PSPC1, PTMA, PTTG1, PURA, PURB, RAD51, RAG1, RAPGEF3, RAPGEF4, RAPGEF5, RARA, RARB, RARG, RAX, RAX2, RB1, RB1CC1, RBAK, RBBP7, RBL1, RBL2, RBM10, RBM20, RBM22, RBM26, RBM27, RBM5, RBM6, RBMX, RBPJ, RC3H1, RC3H2, RCOR1, RCOR2, RCOR3, REL, RELA, RELB, RELL2, REPIN1, RERE, REST, RFX1, RFX2, RFX3, RFX5, RFX7, RFX8, RFXANK, RFXAP, RGS11, RGS6, RGS7, RIOK2, RLF, RNF113A, RNF114, RNF125, RNF138, RNF14, RNF166, RORA, RORB, RORC, RPA2, RREB1, RUNX1, RUNX1T1, RUNX2, RUNX3, RUVBL1, RXRA, RXRB, SALL1, SALL2, SALL3, SALL4, SATB1, SATB2, SCAND1, SCAPER, SCML4, SCRT1, SCRT2, SEC14L2, SEMA4A, SERTAD1, SETBP1, SETDB1, SETDB2, SF1, SF3A2, SF3A3, SFPQ, SHOX2, SHPRH, SIM1, SIM2, SIN3A, SIRT1, SIRT2, SIX1, SIX2, SIX3, SIX4, SIX5, SIX6, SKI, SKIL, SKOR1, SLA2, SLC22A4, SLC2A4RG, SLC30A9, SLC39A10, SLC4A10, SMAD1, SMAD2, SMAD3, SMAD4, SMAD5, SMAD6, SMAD7, SMAD9, SMARCA1, SMARCA2, SMARCA4, SMARCA5, SMARCAD1, SMARCAL1, SMARCB1, SMARCC1, SMARCC2, SMARCD1, SMARCD2, SMARCD3, SMARCE1, SMURF2, SNAI1, SNAI2, SNAPC4, SND1, SNIP1, SNW1, SORBS2, SOX1, SOX11, SOX12, SOX13, SOX15, SOX17, SOX18, SOX2, SOX21, SOX30, SOX4, SOX5, SOX6, SOX7, SOX8, SOX9, SP1, SP100, SP110, SP140L, SP2, SP3, SP4, SP6, SP8, SP9, SPEN, SPIB, SRCAP, SREBF1, SREBF2, SRF, SRSF1, SRY, SSB, SSH1, SSH2, SSH3, SSRP1, ST18, STAT1, STAT2, STAT3, STAT4, STAT5A, STAT5B, STAT6, SUGP1, SUPT3H, SUZ12, TADA2A, TADA2B, TAF1, TAF12, TAF4, TAF5, TAL1, TAX1BP1, TAX1BP3, TBL1X, TBP, TBPL1, TBR1, TBX1, TBX15, TBX18, TBX19, TBX2, TBX20, TBX3, TBX4, TBX6, TCEAL1, TCEAL8, TCF12, TCF19, TCF20, TCF21, TCF23, TCF25, TCF3, TCF4, TCF7, TCF7L1, TCF7L2, TCFL5, TEAD1, TEAD2, TEAD3, TEAD4, TEF, TERB1, TERF1, TERF2, TERF2IP, TET1, TET2, TET3, TFAM, TFAP2A, TFAP2B, TFAP2C, TFAP2E, TFAP4, TFB1M, TFB2M, TFCP2, TFCP2L1, TFDP1, TFDP2, TFE3, TFEB, TFEC, TGIF1, TGIF2, THAP1, THAP10, THAP11, THAP12, THAP2, THAP3, THAP4, THAP5, THAP6, THAP7, THAP8, THAP9, THRA, THRB, TIAL1, TIGD2, TIGD3, TIGD4, TIGD5, TIGD6, TIGD7, TIPARP, TLE5, TLX1, TLX2, TNFAIP3, TOB1, TOE1, TONSL, TOPORS, TOX, TOX2, TOX4, TP53, TP53BP1, TP73, TRAFD1, TRERF1, TRIB3, TRIM16, TRIM23, TRIM24, TRIM28, TRIM3, TRIM32, TRIT1, TRMT1, TRPS1, TRRAP, TSC22D1, TSC22D2, TSC22D3, TSC22D4, TSG101, TSHZ1, TSHZ2, TSHZ3, TTF1, TTF2, TUB, TUT1, TUT4, TUT7, TWIST1, TWIST2, U2AF1, U2AF1L4, UBE2K, UBP1, UBR4, UBTF, UHRF1, UNCX, UNK, UNKL, URI1, USF1, USF2, USF3, USP39, VAX1, VDR, VENTX, VEZF1, VHL, VPS72, WDHD1, WIZ, WT1, WWP1, WWTR1, XBP1, XPA, XPC, XRCC5, XRCC6, YBX1, YBX2, YEATS2, YEATS4, YOD1, YY1, YY2, ZBED2, ZBED3, ZBED4, ZBED5, ZBTB1, ZBTB10, ZBTB11, ZBTB12, ZBTB14, ZBTB17, ZBTB2, ZBTB20, ZBTB22, ZBTB24, ZBTB25, ZBTB26, ZBTB3, ZBTB32, ZBTB33, ZBTB34, ZBTB35, ZBTB37, ZBTB38, ZBTB39, ZBTB4, ZBTB40, ZBTB41, ZBTB42, ZBTB43, ZBTB44, ZBTB45, ZBTB46, ZBTB47, ZBTB48, ZBTB5, ZBTB6, ZBTB7A, ZBTB7B, ZBTB7C, ZBTB8A, ZBTB8B, ZC3H10, ZC3H11A, ZC3H12A, ZC3H13, ZC3H14, ZC3H15, ZC3H18, ZC3H3, ZC3H4, ZC3H6, ZC3H7A, ZC3H7B, ZC3H8, ZC3HAV1, ZDHHC11, ZEB1, ZEB2, ZFAT, ZFHX2, ZFHX3, ZFHX4, ZFP1, ZFP14, ZFP2, ZFP28, ZFP3, ZFP30, ZFP36, ZFP36L1, ZFP36L2, ZFP37, ZFP41, ZFP57, ZFP62, ZFP64, ZFP82, ZFP90, ZFP91, ZFP92, ZFPM1, ZFPM2, ZFR, ZFR2, ZFX, ZFY, ZFYVE26, ZGPAT, ZHX1, ZHX2, ZHX3, ZIC1, ZIC2, ZIC4, ZIC5, ZIK1, ZKSCAN1, ZKSCAN2, ZKSCAN3, ZKSCAN4, ZKSCAN5, ZMAT1, ZMAT2, ZMAT3, ZMAT5, ZMYND11, ZNF10, ZNF100, ZNF101, ZNF107, ZNF114, ZNF117, ZNF12, ZNF121, ZNF124, ZNF132, ZNF133, ZNF134, ZNF135, ZNF136, ZNF138, ZNF14, ZNF140, ZNF141, ZNF142, ZNF143, ZNF146, ZNF148, ZNF154, ZNF155, ZNF16, ZNF160, ZNF169, ZNF17, ZNF174, ZNF175, ZNF177, ZNF18, ZNF180, ZNF181, ZNF182, ZNF184, ZNF189, ZNF195, ZNF197, ZNF2, ZNF20, ZNF200, ZNF202, ZNF205, ZNF207, ZNF208, ZNF211, ZNF212, ZNF213, ZNF214, ZNF215, ZNF217, ZNF219, ZNF22, ZNF221, ZNF222, ZNF223, ZNF224, ZNF225, ZNF226, ZNF227, ZNF229, ZNF23, ZNF230, ZNF232, ZNF233, ZNF234, ZNF235, ZNF236, ZNF239, ZNF24, ZNF248, ZNF25, ZNF250, ZNF251, ZNF253, ZNF254, ZNF256, ZNF26, ZNF260, ZNF263, ZNF264, ZNF266, ZNF267, ZNF268, ZNF273, ZNF274, ZNF275, ZNF276, ZNF277, ZNF28, ZNF280B, ZNF280C, ZNF280D, ZNF281, ZNF282, ZNF283, ZNF284, ZNF286A, ZNF287, ZNF292, ZNF296, ZNF3, ZNF30, ZNF300, ZNF302, ZNF304, ZNF311, ZNF316, ZNF317, ZNF318, ZNF319, ZNF32, ZNF320, ZNF322, ZNF324, ZNF324B, ZNF326, ZNF329, ZNF331, ZNF333, ZNF334, ZNF335, ZNF337, ZNF33A, ZNF33B, ZNF34, ZNF341, ZNF343, ZNF345, ZNF346, ZNF347, ZNF35, ZNF350, ZNF354A, ZNF354B, ZNF354C, ZNF358, ZNF362, ZNF366, ZNF367, ZNF37A, ZNF382, ZNF383, ZNF384, ZNF385A, ZNF385B, ZNF385C, ZNF385D, ZNF391, ZNF394, ZNF395, ZNF396, ZNF397, ZNF398, ZNF404, ZNF407, ZNF408, ZNF41, ZNF410, ZNF414, ZNF415, ZNF416, ZNF417, ZNF418, ZNF419, ZNF420, ZNF423, ZNF425, ZNF426, ZNF428, ZNF429, ZNF43, ZNF430, ZNF431, ZNF432, ZNF433, ZNF436, ZNF438, ZNF439, ZNF44, ZNF440, ZNF441, ZNF442, ZNF444, ZNF445, ZNF446, ZNF449, ZNF45, ZNF451, ZNF454, ZNF460, ZNF461, ZNF462, ZNF467, ZNF468, ZNF469, ZNF470, ZNF471, ZNF473, ZNF48, ZNF480, ZNF483, ZNF484, ZNF485, ZNF486, ZNF487, ZNF488, ZNF490, ZNF491, ZNF492, ZNF493, ZNF496, ZNF497, ZNF500, ZNF501, ZNF502, ZNF503, ZNF506, ZNF507, ZNF510, ZNF511, ZNF512, ZNF512B, ZNF513, ZNF514, ZNF516, ZNF517, ZNF518A, ZNF518B, ZNF519, ZNF521, ZNF524, ZNF526, ZNF527, ZNF528, ZNF529, ZNF530, ZNF532, ZNF534, ZNF536, ZNF540, ZNF541, ZNF543, ZNF544, ZNF546, ZNF547, ZNF548, ZNF549, ZNF550, ZNF551, ZNF552, ZNF554, ZNF555, ZNF556, ZNF557, ZNF558, ZNF559, ZNF561, ZNF562, ZNF563, ZNF564, ZNF565, ZNF566, ZNF567, ZNF568, ZNF569, ZNF57, ZNF570, ZNF571, ZNF572, ZNF573, ZNF574, ZNF575, ZNF576, ZNF577, ZNF578, ZNF579, ZNF580, ZNF581, ZNF582, ZNF583, ZNF584, ZNF585A, ZNF585B, ZNF586, ZNF587, ZNF589, ZNF592, ZNF593, ZNF594, ZNF595, ZNF596, ZNF597, ZNF598, ZNF599, ZNF600, ZNF605, ZNF606, ZNF607, ZNF608, ZNF609, ZNF610, ZNF611, ZNF613, ZNF614, ZNF615, ZNF616, ZNF618, ZNF619, ZNF620, ZNF621, ZNF622, ZNF623, ZNF624, ZNF625, ZNF626, ZNF627, ZNF628, ZNF629, ZNF638, ZNF639, ZNF641, ZNF644, ZNF646, ZNF648, ZNF649, ZNF652, ZNF653, ZNF654, ZNF655, ZNF658, ZNF660, ZNF662, ZNF664, ZNF667, ZNF668, ZNF669, ZNF670, ZNF671, ZNF672, ZNF674, ZNF675, ZNF677, ZNF678, ZNF680, ZNF681, ZNF682, ZNF684, ZNF687, ZNF688, ZNF689, ZNF69, ZNF691, ZNF692, ZNF695, ZNF696, ZNF697, ZNF699, ZNF7, ZNF70, ZNF700, ZNF701, ZNF703, ZNF704, ZNF706, ZNF707, ZNF708, ZNF709, ZNF71, ZNF710, ZNF711, ZNF713, ZNF714, ZNF716, ZNF717, ZNF718, ZNF721, ZNF724, ZNF726, ZNF730, ZNF732, ZNF737, ZNF738, ZNF74, ZNF740, ZNF746, ZNF747, ZNF749, ZNF75A, ZNF75D, ZNF76, ZNF761, ZNF763, ZNF764, ZNF765, ZNF766, ZNF768, ZNF77, ZNF770, ZNF771, ZNF772, ZNF773, ZNF774, ZNF775, ZNF776, ZNF777, ZNF778, ZNF780A, ZNF780B, ZNF782, ZNF783, ZNF784, ZNF785, ZNF786, ZNF787, ZNF789, ZNF79, ZNF790, ZNF791, ZNF792, ZNF793, ZNF799, ZNF8, ZNF800, ZNF804A, ZNF804B, ZNF805, ZNF808, ZNF81, ZNF813, ZNF814, ZNF821, ZNF823, ZNF827, ZNF829, ZNF83, ZNF830, ZNF831, ZNF835, ZNF836, ZNF837, ZNF839, ZNF84, ZNF841, ZNF844, ZNF845, ZNF846, ZNF85, ZNF853, ZNF860, ZNF875, ZNF878, ZNF879, ZNF880, ZNF891, ZNF90, ZNF91, ZNF92, ZNF93, ZNF99, ZNFX1, ZSCAN10, ZSCAN12, ZSCAN16, ZSCAN18, ZSCAN2, ZSCAN20, ZSCAN21, ZSCAN22, ZSCAN23, ZSCAN29, ZSCAN30, ZSCAN5A, ZUP1, ZXDA, ZXDB, ZXDC, ZZZ3
